Paper: PMC5901869
Source: Rummagene, which extracts columns of genes from supplementary tables. Genes are given as human symbols even where the study used another organism, and not in the table's order.

Column: 40104_2018_247_MOESM2_ESM.docx-0-Gene_Name1
Caption: Invitrogen Biological Technologies (Shanghai, China). The range in efficiency for the primers was between 9**2**  Table S1. Primers for quantitative real time PCR. (DOCX 18 kb)
Genes (8): BCL2 CDK2 CDK4 CDK6 GAPDH IGFBP3 IGFBP5 IGFBP6
